Paper: PMC7437817
Gene lists read by software from the paper's tables and supplementary files (Rummagene). Names were converted to human gene symbols, whatever the organism studied; row order is not kept.

Column: NIHMS1605144-supplement-1605144_Sup_Dat_Set_1.xlsx-GOappend1_ImmPort-Symbol; NIHMS1605144-supplement-1605144_Sup_Dat_Set_1.xlsx-Duplicates_merged-Symbol
Caption: slightly more immune-specific genes provided by the ImmPort28 data repository (Extended Data Figure 1b, **Supplementary Data 1**)  Supplementary Data 1 ImmPort-curated immune genes selected by the two HVG selection procedures. Tab 1 (GOappend1_Immport): a copy of the original ImmPort spreadsheet from https://www.immport.org/shared/geneData/GOappend1.xls, Tab 2 (Duplicates_merged),: removed any duplicated genes; Tab 3 (Common_markers): ImmPort genes that were selected by both procedures, Tab 4 (Standard_procedure_specific) and Tab 5 (New_procedure_specific): ImmPort genes that are only selected by the standard procedure and the new procedure procedures, respectively
Genes (1004): TSLP, RAET1L, FCGR3A, RETN, NR1H4, MTNR1B, CMTM4, PTK2B, ERAP1, NPFF, HTR3B, SEMA6D, AKT3, NFATC2, HTR3E, TRH, CXCL1, CRHR2, CCL4L1, FGF1, IFNA7, PPP3CC, CMTM3, GHRH, TNFRSF13C, CXCL16, DEFA1, MC2R, FGF22, PROK2, SEMA3D, TNFSF4, IFNW1, PPP3R2, LECT2, TNFRSF4, PPY, IL6R, MC4R, TNFRSF17, MANF, SOS2, CCL18, TAC1, CD244, HLA-DOA, DEFB104A, IL15RA, IL13RA2, NR4A2, ADIPOQ, GDF1, LGR4, NFYC, CNTFR, IL12B, CD4, BMP8B, IL36A, LHCGR, AKT2, IFNE, TNFRSF25, GHSR, NR5A1, RXFP1, CD3G, LTB4R, CCL17, FGF9, CDC42, FCGR2B, HTN3, IL23A, NTF4, MR1, CCR10, GDF2, OPRM1, BMPR1A, HLA-DRB4, SEMA5B, PIK3R3, NR2E1, BMP6, CCL22, CCL16, RETNLB, IL22RA1, CANX, NRG3, PTH2, LRSAM1, ACVR2B, IL36R, SYK, IL9R, GMFB, MALT1, NR2F1, GPI, CCL27, RARB, TGFB1, CCR6, PLXNB2, IL6ST, ACVR1B, HRAS, RAET1G, IFNLR1, BMP1, NR2C2, VIP, PMCH, TAPBPL, CKLF, IL22RA2, CCL13, TNFSF9, TXLNA, CD40LG, MSTN, BMP4, INHA, IL31, GALR3, NFKBIB, PLCG2, HSP90AB1, CD19, NPPC, IFNA10, CTF1, PIK3CG, PTN, HLA-DPB1, CR2, THBS1, FGF23, SEMA7A, CCR7, GNRHR, PDGFD, ESM1, CYSLTR2, CCL23, CRH, FLT4, CCL15, ANGPTL3, IFNA16, IL20RA, FAM3D, STC1, KIR2DS4, PF4V1, SH2D1A, ANGPTL6, ADIPOR2, CMTM1, VIPR1, BRD8, KIR2DL3, CREB1, CMTM7, CALCB, PSMC6, FGF14, FGF13, GDF15, PSMC2, CTSE, CLEC11A, RORC, PLXNB3, FLT1, PTGDR2, IL10, ANGPT1, CRIPTO, CASP3, HLA-G, NCR2, SEMA3A, PTGFR, BMP3, FLT3LG, IL19, PRKCG, OPRL1, GIPR, INSL6, IFNL1, GPER1, CCR5, SLC10A2, CER1, TGFA, ESRRB, ADRM1, CCR4, ADCYAP1R1, ITGB2, CTSG, IFNA6, LTB, ITK, VEGFD, PTGER4, LGMN, IFNA5, CCL2, PGRMC2, IFNA14, UCN2, ESRRA, IL1R2, PNOC, AREG, IFNAR1, CD3D, CX3CR1, CRLF2, CCR8, HBEGF, LCK, TNFRSF10C, RHOA, TNFSF15, TYMP, DEFA3, PAK2, TNFRSF10B, PPP3CB, IL2RG, FLT3, HSPA2, PTGER2, C5, GHR, BLNK, CCL20, CCL3L3, SSTR5, LGR5, RAC2, PTPN11, IL24, FGF4, KIR2DL1, INHBA, NFKBIE, IL38, INHBB, CD8A, AZGP1, PROCR, IL4R, SCT, CD48, IFNB1, LIFR, PAK6, IL18, CXCL8, GDF6, NR3C1, PRLHR, IL12RB1, PDGFRL, CRLF3, PRKCQ, AGTR2, INHBC, BMP7, NRAS, CHP2, ULBP2, SCGB3A1, NFATC4, CSF2RB, NR1D1, PDK1, LILRB3, IL5, RELB, STC2, GDF7, RXFP2, TNFSF14, INPP5D, PTH2R, SH2D1B, IFNG, CSF2, IL18R1, OSMR, PRLR, CD8B, MDK, PDCD1, AP3B1, GPR17, HSPA6, FAS, MIF, ZAP70, PTGDR, THRA, HLA-F, IGF1R, PIK3CB, FGF17, HDGF, TNFRSF1A, NR1D2, RELA, PSME2, BTK, IL1A, GAL, IL20RB, SEMA3G, HSP90AA1, IL13RA1, CCL19, THRB, TNFSF18, CD1A, CBL, SCTR, TAP2, KRAS, PPARD, GDF5, FASLG, KLRC3, IFNGR2, IL33, IL10RB, MIA, FPR2, CSF1R, SEMA4F, JAG1, KIR2DL2, CXCL13, RORB, GALP, PSME3, PTH1R, CXCR3, NFAT5, S1PR1, CXCR5, MAPK3, CMTM8, SEMA3B, HTR3D, MAP2K2, CXCL10, NODAL, GAST, AR, SEMA4B, CCR1, PPP3R1, XCR1, HNF4A, NR4A3, PIK3CA, NR2F2, RABEP2, TGFB2, LTBP1, SOS1, SEMA6A, IFNAR2, IL17RD, NPY, KIR3DL2, BMP15, ADRB2, PAK4, FGF3, VGF, MAP3K8, PSMC3, KIR2DS5, CD22, PDGFRA, CAMP, IFNGR1, SDC3, FGF2, UCN, INSR, SEMA6B, TEC, ANGPT4, CCL28, TYROBP, CBLC, FAM3C, IAPP, FGF18, FGF20, NRG4, PIK3R5, NRG2, TNFRSF19, OGFR, OSTN, HLA-E, CLCF1, IL12RB2, TG, LIF, SAA1, BMP2, NRG1, RLN1, NMB, PTHLH, KLRC4, S1PR2, VEGFB, NR2C1, EDN1, PROK1, NR2F6, CCL5, PSMD8, HSPA1B, CMTM2, PRF1, ROBO3, CCL7, PIK3R1, AMBN, IL1RN, VAV2, CIITA, PDGFA, C3AR1, IL2RA, ADRB1, B2M, CMKLR1, PLXNA3, SDC2, GDF3, REG1A, ANGPTL5, CCR9, PDGFRB, PGF, PSMD4, CCN2, SH3BP2, KIR2DL4, CXCL5, NPPB, IFI30, IL2RB, PLXNA1, TAP1, PLXNC1, BID, HLA-DMA, HLA-DPA1, ANGPTL2, FGF21, JUN, SEMA3E, VAV3, OXT, CXCL3, GREM1, IL17A, CCL26, PLXNB1, CX3CL1, RFXANK, IL9, KL, IL10RA, CTSL, BRAF, NRP2, LYN, CCRL2, NTS, SECTM1, PENK, NR1I3, NCR3, IKBKB, NR1H2, HDGFL3, SSTR1, CSH1, CCL3, KIR2DS3, GLP1R, PDYN, IL31RA, LEFTY1, KLRC1, NRTN, VEGFA, SEMA6C, FSHR, ACVRL1, PAK1, TNC, HGF, IL7R, SHC1, OGN, EGF, FGF6, PSMD5, PSMC5, XCL2, GDNF, INSL5, UCN3, CMA1, TNF, TNFRSF10D, FOS, TGFB3, TUBB3, MTNR1A, AKT1, TNFRSF12A, PLXNA2, NFATC3, BMP8A, CARD11, NCK1, PGR, GSK3B, NFYA, UBR1, PRKCB, ECPAS, LAT, IL4, EPOR, NR1I2, GCG, CCL14, PLAU, CCL21, UTS2B, TNFRSF8, ESR1, SBDS, ACKR1, CD209, PRL, FGF5, BMPR2, RXRB, FGF16, APLNR, LTBP3, ESR2, CORT, EPGN, NR5A2, IFNA8, GH1, KIR3DL3, PTH, NTF3, IL25, TNFRSF9, ADA2, HFE, ESRRG, CNTF, IFNK, HLA-A, RAC3, PSME1, PLCG1, GMFG, AIMP1, PSPN, SLIT2, PSMD7, DEFA5, NPR1, CCN1, PTPRC, MAP2K1, AVPR1A, CLEC4M, NRP1, IL21R, IL2, GPR33, SST, SPP1, NFKB1, FGFRL1, TNFSF8, IFNL2, AGRP, IL5RA, TNFSF12, NR6A1, FIGNL2, UBXN1, MYDGF, LTBR, CYSLTR1, MLNR, TAPBP, GUCA2A, ANGPTL4, THPO, EPO, AZU1, ROBO1, PPARG, EDNRB, CD1E, MLN, CD70, RLN2, CXCR4, NPR3, ITGAL, IFITM1, CHGA, MPL, IL26, CAT, BMP5, RORA, PLXNA4, XCL1, TNFRSF1B, PSMD11, PSMD1, TNFRSF11A, RABEP1, HLA-DRB5, CRHR1, S100A6, PDGFB, AVPR2, CDK4, PSMD3, LCP2, FGFR3, LTBP4, FCGRT, ADM2, RXFP3, LTBP2, MCHR1, SDC4, GALR2, DEFB1, IL34, ADIPOR1, IL17D, BMP10, IL16, CCL25, JAG2, EGFR, ICOS, FGF10, CD1D, IFNA2, TNFRSF18, BCL10, KLRC2, PYY, GKN1, RFX5, KIR2DS1, CMTM5, LTB4R2, TNFRSF14, CXCL6, C5AR2, IFNL3, NR0B1, IKBKG, TIE1, CXCL12, VAV1, AGT, AGTR1, HLA-DOB, TOR2A, MAPK1, PDIA3, RXRA, LTA, CGB2, IL12A, IL17F, CD79A, IL36RN, HLA-DQB1, CSF1, SLIT1, BTC, ULBP1, CALCR, NAMPT, HLA-B, CXCL2, FYN, CXCR2, TEK, CTLA4, ENG, FCER1G, IL27, SHC2, PRLH, TNFSF13B, GRN, SLURP1, CSHL1, IL6, SHC4, VIPR2, DKK1, ARTN, PPP3CA, HLA-C, GRB2, HLA-DRB1, ADM, TNFRSF10A, HTR3A, GCGR, VEGFC, MCHR2, FPR1, SEMA4A, GRP, KLRD1, INHBE, MET, NR1H3, C3, BDNF, GH2, GLP2R, GZMB, MICB, KDR, IL21, GIP, KIR2DL5A, CCK, CTSS, VDR, EDN3, RLN3, NUDT6, HCST, IL20, ROBO2, PSMD13, RAC1, GDF11, FCGR3B, EDNRA, IL1B, TSHR, PSMD14, PSMB8, TNFRSF11B, CD74, CD79B, RARA, PRKCA, PTPN6, SEMA3C, PDIA2, LEFTY2, OPRD1, IL37, GDF10, OPRK1, CXCL17, PPBP, CBLB, PSMD10, PLXND1, PSMD6, CALCRL, CALCA, SSTR2, EBI3, CD320, AMHR2, FGF19, CSF3R, PLAUR, PF4, ULBP3, RAF1, CRIM1, ACVR2A, POMC, CXCL14, GPR32, PIK3R2, RAET1E, IL33R, PTAFR, ICAM1, GREM2, TGFBR2, PSMD2, HLA-DRA, CD81, ERAP2, C5AR1, ANGPTL7, FGF7, QRFP, IL27RA, AVP, CMTM6, IGF2, CALR, GNRH1, SEMA3F, TNFRSF13B, APLN, IL17RE, CD40, CGA, TNFRSF21, SEMA4D, CHGB, CDNF, MC3R, PTGER3, TNFRSF6B, OXTR, CHUK, GDF9, LGR6, CD72, HSPA1L, TRPC4AP, IL7, CD1C, NCK2, NGFR, SDC1, FGF8, HSPA4, PSMC1, IL1RAP, IL32, KLRK1, SEMA4G, GHRHR, GPHB5, IL3, CXCR6, IFNA21, TRHR, SEMA5A, CXCL9, PIK3CD, TNFSF13, CCL4, BMPR1B, CD3E, CCL11, CSF3, IL11, PSMC4, EREG, FGFR2, MAP3K14, ICAM2, EDN2, AMELX, PPARA, OSM, CRLF1, IL15, CCL24, IL17C, UTS2, TACR1, CXCL11, IGF1, AVPR1B, FGF11, PTGDS, IFNA13, LHB, PAK3, FGFR1, KIR3DL1, GRAP2, HNF4G, GPHA2, AMH, NR2E3, TNFSF10, IL17RC, TGFBR3, GHRL, ANGPTL1, HAMP, KITLG, NFKBIA, PTGER1, IL18RAP, CSF2RA, IL3RA, INSL3, LEP, IL17B, RNASE2, RARG, ACVR1C, MC1R, TNFSF11, CCL1, HTR3C, FGFR4, IFNA4, CCL8, CD1B, NR3C2, NMBR, FSHB, IL36G, MICA, SCG2, SORT1, CSPG5, HLA-DQA2, ARAF, HSPA5, RXRG, HLA-DMB, NR0B2, RFXAP, TGFBR1, IL13, PAK5, NGF, INS, FAM3B, LACRT, CRIPTO3, OSGIN1, IL17RA, NFYB, IL11RA, HSPA8, IL17RB, RASGRP1, IL22, NDP, NFATC1, RASGRP3, SEMA4C, NENF, IL23R, CCR3, ACKR3, IL36B, CD247, IL1R1, IGF2R, LEPR, HLA-DRB3, NCR1, NR4A1, INSL4, NPPA, TSHB, HLA-DQA1, PDGFC, IFNA17, SHC3, CTSB, CD28, FGF12, GNRH2

Column: NIHMS1605144-supplement-1605144_Sup_Dat_Set_1.xlsx-Common_markers-Symbol
Genes (161): IL3RA, ESR2, CXCL3, FASLG, FCGR3A, EREG, KIR2DL3, CCL3L3, HLA-DRB5, SEMA4B, CCR1, BMP3, IL1RN, CARD11, CMTM8, CD247, RETN, KLRC2, KIR2DL4, SCT, FYN, TNFRSF18, FOS, HLA-DRA, TNF, PLAUR, THBS1, TNFRSF4, CD40, KIR2DL1, CCL3, XCL1, PDGFD, PTGER2, TNC, CD81, IL13RA1, GZMB, CXCR3, KLRC3, CD79B, CMTM2, PTGDR, FCGR2B, IL6, S100A6, RNASE2, CD79A, IL18RAP, CXCL2, NAMPT, DEFB1, LTB, PDCD1, RASGRP3, NCR1, CD3G, TNFSF14, NR4A3, CD8B, CCN2, NCR3, PRF1, CXCL1, ADRB2, PNOC, KLRC4, PTAFR, CD72, HLA-DMA, CD8A, AZU1, SH3BP2, MAP3K8, HBEGF, TNFRSF9, NFKBIA, CMTM5, HLA-DMB, CXCR6, CLEC11A, TNFSF13B, CD70, CTSS, SCGB3A1, TNFRSF13C, JUN, HLA-DPB1, CXCL12, CD74, IFNG, ADA2, KIR3DL2, TYROBP, SH2D1B, LGR6, NRG2, CTSG, TYMP, HLA-DQA1, B2M, IL4R, CD22, CCL5, IGF2R, LILRB3, RORA, AREG, IGF2, IL1B, FPR2, HLA-DOB, HLA-DRB1, KLRD1, IL2RB, TGFBR3, CRIM1, CXCR5, CD19, HSPA6, TNFRSF1B, IFNGR1, ITGAL, ICAM1, CD1C, SH2D1A, IFI30, C3AR1, CCL4, GRN, HLA-DQB1, CD244, KLRC1, FPR1, FCER1G, HLA-DPA1, NR4A2, PTGDS, ADM, IL2RA, ESM1, PIK3R1, XCL2, UTS2, PPBP, AVP, VIPR2, CMKLR1, GRAP2, CXCL16, CSF3R, PF4, CX3CR1, IL32, NRG1, CCL2, CBLB, PROK2, KIR3DL1, IL7R, C5AR1

Column: NIHMS1605144-supplement-1605144_Sup_Dat_Set_1.xlsx-Standard_procedure_specific-Symbol
Genes (60): OSM, PDGFA, BMP5, PDGFRB, CCL23, TGFA, TNFRSF17, DEFA3, PPARG, JAG2, MDK, PLXNB1, CSF1R, CXCL10, PLXNA4, NFATC4, PRLR, TNFRSF10C, IL17C, LGMN, NR4A1, CCL20, ULBP2, MAPK1, HSPA1B, IL1R1, TNFSF9, TNFRSF12A, FLT1, FGF7, FGFR1, NRP2, ADRB1, GH1, LEPR, VAV3, IL10, ANGPTL4, NPPC, SDC2, TNFSF4, BLNK, LTBP2, VEGFA, NR1I3, JAG1, SEMA6A, IL23R, SEMA6B, RXRA, KLRK1, RORB, CCR5, NPY, PDGFRA, FAM3B, TNFRSF21, PAK6, CCN1, PGF

Column: NIHMS1605144-supplement-1605144_Sup_Dat_Set_1.xlsx-New_procedure_specific-Symbol
Genes (70): MAP3K14, CMTM3, LAT, IL6R, CXCR4, CCL28, PIK3R5, CCR6, CBL, CD4, IL1RAP, IL12RB1, PLXNB2, CD3D, S1PR1, RASGRP1, CYSLTR1, RABEP2, RELB, IL6ST, NCK2, HSP90AA1, IL27RA, LTA, CLCF1, CSF2RA, LTB4R, IL15, PTK2B, HCST, HLA-G, ZAP70, IL21R, PRKCA, IL17RA, IL10RA, IL11RA, LCK, CTLA4, ICOS, ITK, TNFRSF25, CCR7, PRKCB, HLA-DOA, CD1D, FLT3LG, PIK3CD, NFATC1, TNFSF12, PLCG2, AKT3, TGFBR1, MALT1, IL18R1, PLXNA3, TNFSF8, TNFRSF10B, PTGER4, TNFSF10, PIK3CG, CD28, TGFBR2, PPARD, CD40LG, TNFRSF13B, IL23A, RARA, CD3E, LYN
